Paper: PMC12859098
Gene lists read by software from the paper's tables and supplementary files (Rummagene). Names were converted to human gene symbols, whatever the organism studied; row order is not kept.

Column: 41598_2025_34370_MOESM3_ESM.xlsx-S_tab_2-S_Table_2_List_of_Differentially_Regulated_Genes_DEGs_between_study_groups
Genes (169): ACSS2, ADGRE2, AFF3, AGO4, AHCTF1, ALOX5, ALOX5AP, APOBEC3A, ARGLU1, ARID5A, ARL15, ARL6IP5, ATAD2B, ATP5MG, BACH1, BLVRB, C3orf38, CASS4, CAT, CD180, CD27, CD36, CDC42SE2, CFP, CHI3L1, CHMP2A, CIRBP, CLEC4E, CLEC7A, CLIC1, CLK4, CORO1A, CORO1C, CSF2RB, CSNK1G2, CTSD, CYP4F3, CYSLTR1, DCUN1D1, DDX56, DHRS12, DNTTIP1, DOK3, DR1, DSC2, EGLN1, EIF3H, EMB, ESCO1, FAM174A, FAM91A1, FBXO8, FGL2, GAPT, GLIPR1, GPR183, GPX4, GRK6, GYPA, H2AC6, HCAR2, HIGD1A, HLA-A, HLA-DQA1, HLA-DRB1, HLA-DRB5, ICAM3, IGSF6, IL16, IL18RAP, ITGAX, JCHAIN, JPT1, KIAA0825, MAL, MALT1, MANEA, MAST3, MBIP, MBP, MCUB, MIS18BP1, MME, MNDA, MS4A7, NCF2, NUS1, OGFRL1, OGT, OR51F2, OSBPL8, OSTM1, PANK2, PDK2, PECAM1, PHF2, PHTF2, PI3, PIK3C3, PNISR, PNRC1, POLR2E, PSMD8, PTPN2, QPCT, RAB43, RASA1, RASSF2, RBM47, RCAN3, RCBTB2, RESF1, RFLNB, RGL2, RGS18, RGS2, RICTOR, RNASET2, RPGR, RPL19, RPS15, RTN3, RUBCNL, RYBP, SESN3, SF3B1, SH2D3C, SIRPB2, SLC11A1, SLC2A14, SLC2A3, SOD2, SRGN, SS18, STEAP4, STK4, STXBP3, SULF2, SYNE2, TACC3, TALDO1, TC2N, TIA1, TLR1, TLR10, TLR8, TMEM183A, TMEM71, TNFSF8, TNPO3, TRAT1, TREM1, TREML2, TRIM59, TSG101, UBE2W, UBN1, UNC93B1, VTA1, WAS, WSB1, YEATS2, ZBED11, ZEB1, ZFC3H1, ZNF654, ZNF672, ZNF746, ZNF780A

Column: 41598_2025_34370_MOESM3_ESM.xlsx-S_tab_2-Unnamed_2
Genes (177): ABCA1, ABCG1, ABHD2, ACTN1, ADAM29, ADGRE2, ADGRE5, ADGRG1, AGO4, ANXA11, ARIH1, ARPP21, ASAP1, ATP2B1, ATP2B4, BROX, C1QTNF9, CAB39, CACUL1, CAPN7, CCNG2, CCR3, CD58, CDC50A, CEMIP2, CFAP96, CHI3L1, CHMP2A, CHMP4B, CHMP7, CHST11, CHST15, CIRBP, CMIP, CRLF3, CSF2RA, CT45A8, CT45A9, CTDNEP1, CUX1, CYBRD1, DCN, DDX56, DESI2, DIAPH1, EIF2S3, ELOF1, ESYT1, ETS1, ETS2, EZR, FHL3, FMN1, GABARAPL1, GALNT3, GDPD4, GLUL, GLYR1, GNAI2, GNLY, HCK, HEATR5A, HIPK3, HLA-C, HNRNPM, HNRNPU, HSDL2, IGF2R, IQGAP1, IRF2BPL, IRS2, ITCH, ITPK1, JAK1, KALRN, KHDRBS1, KLRC1, KLRC2, KLRC3, KLRD1, LAMP2, LBR, LGI1, MAP1LC3B, MBP, MCL1, MFN2, MRPL42, MSN, MSRB1, MTMR6, MYBL1, MYH9, OGA, OR11H1, OR11L1, OR2T3, OR51T1, OR52N2, OS9, OSTM1, PAK2, PECAM1, PELI1, PGRMC2, PIGB, PITPNA, PLXND1, POFUT3, POLG2, POLR2A, POLR2E, PPP1CB, PPP2R5A, PPP4R3A, PRF1, PRKAR1A, PRKDC, PSG5, PTEN, PTPN22, PUM2, RAB11FIP1, RASSF5, RBM47, RCAN3, RCC2, RFLNB, RGS2, RHOQ, RNASET2, RPS6KA1, RPS6KA3, RPS6KA5, RUBCNL, SAFB, SEL1L, SHISA5, SIRPB2, SLC15A4, SLC15A5, SLC2A3, SNRPN, SORL1, SPATA13, SPEN, SPTBN1, STAT3, STIP1, SYNJ1, TACC1, TALDO1, TDP2, TENT5A, TGFBR2, TGOLN2, THADA, TLN1, TMBIM6, TMEM164, TMX4, TNFRSF11A, TNFRSF9, TNPO3, TSC22D3, UBE3B, UBL3, UGDH, USP17L12, USP17L21, USP42, VPS8, WDTC1, WWP1, ZNFX1, ZSWIM6, ZZEF1

Column: 41598_2025_34370_MOESM3_ESM.xlsx-S_tab_2-Unnamed_4
Genes (12): CLEC12A, CORO7, DPP4, EEIG1, ERO1A, IL6ST, LEF1, LRRN3, MAN2A2, PIGC, SVBP, TTN

Column: 41598_2025_34370_MOESM3_ESM.xlsx-S_tab_2-Unnamed_6
Genes (334): ABCD2, ABTB1, ACP3, ADGRE2, AGO4, AHCTF1, ALOX5, ALPK1, AMPD2, ANKRD12, ANXA2, AP1S2, APLP2, ARGLU1, ARL15, ARL6IP1, ARL6IP5, ARPC2, ARPC4, ASAH1, ATP5MG, ATP6V0B, ATP6V0E1, ATP6V1B2, BACH1, BAG5, BBX, BCL2A1, BGLAP, BID, BLOC1S1, BLVRB, BPGM, BSG, C18orf32, CA1, CAP1, CAPG, CASS4, CCDC32, CCT2, CD36, CD4, CD48, CD52, CD86, CDC40, CDC42SE2, CDKN2AIP, CEACAM4, CFP, CHMP3, CKLF-CMTM1, CLEC12A, CLEC2B, CLEC7A, CLIC1, CNBP, CNEP1R1, COPE, CORO1A, CORO1C, CORO7, CPVL, CSF1R, CTDSPL2, CTSD, CTSH, CYP4F3, CYSLTR1, DBNL, DCP2, DCUN1D1, DDX3X, DHRS12, DHX34, DNAH14, DNAJC6, DNTTIP1, DOK3, EAPP, EIF3G, EMB, EMC3, ENSA, EPB41L3, ERV3-1, EVI2A, EVI2B, F11R, F5, FAU, FBXO8, FCAR, FCER1G, FCER2, FFAR2, FGFR1OP2, FGL2, FKBP8, FRG1, GABARAPL1, GAPT, GBP3, GDI2, GHITM, GLIPR1, GMFG, GMPR2, GNG10, GNG7, GPR108, GPR183, GPS2, GPX1, GTF2B, GUK1, GYPA, GYPB, GZMK, H2AC18, HAGH, HBG1, HBG2, HCCS, HELZ, HEMGN, HIGD1A, HLA-DQA1, HLA-DRA, HLA-DRB5, HMGCR, HNRNPC, HSPA8, HYCC2, ICAM3, ICE2, IDH3G, IGSF6, IL18RAP, IL1R2, IL1RN, IL4R, IRF8, IRF9, ITGAX, ITGB2, JAK2, JPT1, KCNE3, KIAA0040, KIAA0825, KIAA1586, KXD1, LAMTOR5, LCP1, LGALS3, LILRA1, LIN7A, LMO2, LPAR1, LPAR6, LRRN3, LXN, LY96, LYPLAL1, LYST, MAN2A2, MCUB, MME, MMP9, MNDA, MPEG1, MRFAP1, MRPL20, MS4A3, MS4A6A, MS4A7, MSRB1, MT-ND6, MTM1, MVP, MYL4, MYL6, MYO1G, NAAA, NABP1, NCF2, NCF4, NDE1, NDUFB8, NFE2, NLRP3, NOL12, NOP10, NRDC, NUCB1, NUDT4, NUP42, OGFRL1, OR2W3, OSER1, P2RX1, PADI4, PAGR1, PAM16, PARVG, PDXP, PF4, PFDN5, PGAM1, PGCKA1, PGK1, PHF2, PI3, PIAS1, PIGC, PIK3C3, PIP4P2, PMF1, PNISR, PNPLA6, PNPLA8, PNRC1, POLR2E, PPBP, PPIL2, PPM1F, PRAF2, PRDX6, PSMC3IP, PSMD4, PSMD8, PTPN2, QPCT, R3HDM4, RAB33B, RABGEF1, RASA1, RBBP5, RBM15B, RBM47, RBX1, RCBTB2, RESF1, RGS10, RGS18, RGS2, RHBDD1, RIOK3, RIT1, ROPN1L, RPGR, RPL14, RPS26, S100A12, S100A8, S100A9, SBDS, SDCBP, SEC62, SELENBP1, SERINC3, SERPINA1, SERPINB8, SESN3, SF3B1, SF3B6, SH3BP1, SHCBP1, SIRPB1, SLC11A1, SLC24A4, SLC25A39, SLC2A2, SLC2A3, SLC35E3, SLC40A1, SLC6A6, SPAST, SPOPL, SQOR, SRGN, SRSF3, ST3GAL6, ST8SIA4, SUGP2, SULF2, SVBP, SYNGR2, TALDO1, TBC1D23, TC2N, TCP11L2, TERF2, TLR1, TLR10, TLR4, TLR8, TMEM167A, TMEM183A, TMEM259, TMEM45B, TMEM71, TNFSF10, TNFSF8, TRAT1, TREM1, TREML2, TRIOBP, TUBA1A, UBE2W, UQCRC2, USP12, USP15, VCAN, VDAC3, VMP1, VTA1, WAS, WBP2, WDR45, WSB1, YOD1, ZBTB34, ZNF117, ZNF143, ZNF24, ZNF267, ZNF33A, ZNF644, ZNF672, ZNF746, ZNF780A

Column: 41598_2025_34370_MOESM3_ESM.xlsx-S_tab_2-Unnamed_8
Genes (175): ABHD2, ACP3, ADGRE2, ADGRG1, AGO4, AMPD2, ANKMY2, ANKRD27, AP2M1, AP5M1, APLP2, ARAP2, ARHGAP1, ARPP21, ASNSD1, ATP2B1, ATP2B4, ATP6V0B, ATP6V1B2, BAG1, BAG6, BLVRB, BSG, CCR3, CD58, CDC34, CDC40, CEMIP2, CHI3L1, CHMP2A, CHMP4B, CHST11, CLEC12A, CNBP, CNR1, CNTNAP3B, COPE, COPS4, CSF1R, CT45A8, CT45A9, CTSC, CX3CR1, DCN, DDX3X, DEFB118, DESI2, DNAJC6, DPM2, DPYSL2, DUSP6, ELOF1, EPM2AIP1, F11R, FCAR, FGFBP2, FGR, FHL3, GABARAPL1, GALNT3, GNLY, GPX1, GRK2, GSTP1, GYG2, HAGH, HAL, HCK, HEATR5A, HNRNPA0, HSDL2, HTR3B, IFRD1, IGF2R, IL1RN, ITGB2, KANSL1L, KCNA10, KCNJ2, KCTD10, KIAA0825, KLHL12, KSR2, LAMP2, LGI1, LILRA1, LYST, MAGEB16, MAN2A2, MED15, MFN2, MMP9, MMS19, MRFAP1, MS4A7, MSN, MSRB1, NAAA, NUP42, OR1S2, OR2L3, OR2M4, OR2T3, OR4F17, OR51T1, OR52E1, OS9, PDCD1LG2, PELI2, PGD, PGRMC1, PHACTR3, PI3, PIGC, PITPNA, PLAUR, POGZ, POLR2E, PPIL2, PPM1F, PPP1CB, PRDX6, PRF1, PRKAR1A, PSENEN, PSG5, PTEN, PUM2, RAB33B, RAD54B, RBM47, RCBTB2, RGS2, RNF220, RNF34, ROPN1L, RPL14, RPS6KA3, RTN4, SAMD4A, SDHAF2, SERINC3, SF3B1, SLC15A4, SLC24A4, SLC2A3, SLC40A1, SOS2, SPRR2B, SPRR2E, SSX2B, SVBP, TALDO1, TBXAS1, TCERG1, TDP2, TIMP1, TLR1, TLR2, TMT1A, TMX4, TNFRSF11A, TNFRSF9, USP13, USP17L12, VPS26C, WDFY3, WDR37, WLS, WSB1, WWC3, XRCC4, ZNF227, ZNF417, ZXDC

Column: 41598_2025_34370_MOESM3_ESM.xlsx-S_tab_2-Unnamed_10
Genes (442): ABCE1, ABHD2, ABTB1, ACADM, ACP3, ACSL1, ACTR6, ADGRE2, ADGRE3, ADGRE5, ADIPOR1, AGAP1, AGFG1, AHR, AKR1C3, ALAS1, ALDH2, ANO10, ANPEP, AOAH, AP2M1, ARAP1, ARF1, ARHGEF12, ASAH1, ASCC3, ASF1A, ATF6B, ATG9A, ATP5PO, ATP6V0A1, ATP6V0D1, ATP6V1E1, ATP8B4, B3GALT2, B3GNT5, BCL2L1, BCL2L11, BCL6, BLZF1, BPGM, BPI, BRK1, BROX, C12orf57, C5AR1, C6orf62, CAB39, CAPZB, CAT, CCNT1, CCR4, CD200R1, CD68, CDC42EP3, CEACAM6, CEACAM8, CEP295NL, CEP57, CFL1, CFLAR, CHCHD3, CHI3L1, CHP1, CHRNA2, CHST15, CLEC12A, CLEC5A, CLEC7A, CLIP4, CNTNAP3, CORO1C, COTL1, COX10, COX6A1, CPEB4, CPPED1, CREBBP, CRISPLD2, CRLF3, CSF3R, CSH2, CTDNEP1, CTNNA1, CTSA, CX3CR1, CYBB, CYBC1, CYCS, CYFIP2, CYP11B2, DCAF12, DEGS1, DENND3, DESI2, DGCR2, DGKD, DIAPH1, DIP2B, DMXL1, DNAJB11, DOCK5, DPM2, DPYD, DYNC1I2, ECH1, EIF1, EIF1B, EIF2AK1, EIF4EBP2, EIF4G1, ELOVL5, EML1, ENTPD1, EPB41, EPB42, ERGIC1, ESF1, EZH1, FAM153A, FAR2, FAU, FBXO7, FCGR2C, FCGR3A, FGL2, FGR, FLI1, FOXJ2, FXYD5, G6PD, GAB1, GABARAP, GBA1, GBP3, GCC2, GDE1, GLIPR2, GLUL, GNA13, GNAI2, GNAS, GNG7, GNL2, GNS, GPCPD1, GPR141, GRAP, GRK4, GSKIP, GSPT1, GTF2H5, GTPBP4, GTSF1, H1-0, HAPSTR1, HCK, HIF1A, HIPK1, HLA-DRB1, HM13, HMGB2, HNRNPH2, HNRNPK, HPGD, HRH2, IDO1, IGF2BP2, IGF2R, IL2RA, IL6R, INPP5D, IP6K2, IRF2, ISG20L2, ITGAX, ITGB3BP, JAZF1, KCMF1, KIAA0513, KLF3, KRT23, LAMP2, LAP3, LARP1, LCN2, LGALS9, LILRA1, LILRB2, LRIG1, LRP10, LRRC47, LRRN1, LSM3, LTA4H, LTF, LUC7L3, LYN, MAML3, MAPK1, MAPK3, MARF1, MBNL3, MBOAT2, MCL1, MED7, MEGF9, METTL23, MFN2, MGST3, MKRN1, MOB1A, MPP1, MRPL40, MRPL51, MSL1, MSL2, MXI1, MYO19, MYO1F, MYOF, NABP1, NAGK, NAIP, NBEAL2, NBPF14, NCEH1, NCF2, NCF4, NCOA4, NDUFA6, NDUFB1, NEDD1, NFAM1, NIN, NINJ2, NOSIP, NOTCH2, NPRL3, NR3C1, NSD3, NUCKS1, NUMB, NUP37, OAZ1, ODC1, OGFRL1, OR2W3, OSTC, PABPC1L2A, PADI2, PARP4, PATZ1, PCBP2, PCNX4, PCYT1A, PDK4, PECAM1, PET100, PHB1, PIP4K2A, PITHD1, PLAGL1, PLD3, PLEK, PLEKHA1, PLP2, PLXDC2, PNRC1, POMZP3, POTEA, PPIH, PPM1A, PPP1CB, PPP2R5A, PPP3CA, PPP3R1, PRCP, PRIM1, PRKCA, PRKCD, PRORP, PRSS16, PSAP, PSMA2, PSMC6, PTBP2, PTEN, PTPN2, PXK, PXN, PYGL, QKI, RAB15, RANBP1, RANBP10, RANBP3, RARA, RASSF5, RBM41, RETSAT, RGS2, RHOA, RIF1, RIPOR1, RIPOR2, RMC1, RNASET2, RNF10, RNF111, RNF144B, ROPN1L, RPAP1, RPF2, RPL21, RPL26, RPL27A, RPL36A, RPL41, RPN2, RPS10, RPS26, RPS27L, RREB1, RSRP1, RTN4, RUNX1T1, S100PBP, SDCBP, SDHAF2, SEMA4A, SERINC3, SETD1B, SH2D1A, SIAH2, SIGLEC9, SKA3, SKAP2, SLC11A1, SLC12A6, SLC14A1, SLC15A4, SLC25A37, SLC2A3, SLC39A10, SLC43A2, SLC44A2, SLC45A4, SLC4A1, SLC5A3, SLC6A6, SLC6A7, SLC6A8, SMAD4, SMAP2, SMDT1, SPAG9, SPI1, SPOUT1, SPPL3, SPTLC2, ST8SIA4, STAC3, STAU1, STK10, STRADB, STX8, SUB1, SUPT20HL2, SUPT7L, SYVN1, TAF12, TAF15, TAOK3, TARDBP, TARM1, TBXAS1, TENT5C, TESC, TGFBR2, THTPA, TICAM2, TIMP2, TIPARP, TIPIN, TLE3, TMBIM6, TMC7, TMED7, TMEM116, TMEM123, TMEM156, TMEM33, TNFRSF10C, TNIP1, TOMM7, TOP2A, TP53INP1, TRAM1, TRIM25, TRIM58, TRMT13, TSLIG1, TXNIP, UBAP1, UBAP2L, UBB, UBE2D3, UBE2H, UBE2R2, UBL5, UQCRB, USP16, UXT, VDAC3, VIM, VNN2, VPS26C, VSIR, WDR19, WDR26, WDR76, WDTC1, XPO6, YBX3, YIF1B, YIPF3, YOD1, ZC3H15, ZCCHC17, ZDHHC18, ZFAND1, ZFAND3, ZFAND5, ZFP36, ZFP36L2, ZNF184, ZNF510, ZNF516, ZNF776, ZNF830, ZSWIM6

Column: 41598_2025_34370_MOESM3_ESM.xlsx-S_tab_2-Unnamed_12
Genes (621): AASDH, ACADM, ACOT13, ACTR6, ADAM28, ADD1, ADH5, ADIPOR1, ADPRM, AFG2A, AIF1, AKT3, ALG2, ANAPC16, ANAPC4, ANKAR, ANKRD26, ANKRD36C, ANKRD44, ANKRD46, ANKRD49, ANXA1, AP2M1, AP3B1, APBB1IP, APLF, ARHGAP5, ARID4A, ARID4B, ARL1, ARL4A, ARPC3, ASCC2, ASCC3, ASCL3, ASF1A, ATAD1, ATAD2B, ATAD5, ATG3, ATG9A, ATM, ATP5MG, ATP5MGL, ATP5MK, ATP5PB, ATP5PF, ATP5PO, ATP6V0C, ATP6V1C1, ATP6V1G1, BAG6, BANK1, BAZ2A, BCAP29, BCL2A1, BICD2, BIRC3, BLOC1S1, BOLA3, BRD4, BTF3, C11orf58, C1orf21, CABIN1, CALM2, CAPN7, CAPZA1, CAPZB, CARM1, CASC3, CASP8AP2, CBX3, CCDC186, CCDC7, CCDC82, CCDC90B, CCDC91, CCNB1IP1, CCNI, CCR6, CCT2, CCT6A, CD200R1, CD52, CD93, CDC34, CDC5L, CELF1, CENPK, CEP290, CEP57, CERKL, CETN2, CFAP97, CFL2, CGRRF1, CHMP5, CHORDC1, CHP1, CKS2, CLC, CLDND1, CLEC2B, CLEC2D, CLEC4D, CNIH3, CNTRL, COBLL1, COG5, COL19A1, COMMD6, COPS2, CORO1B, COTL1, COX6A1, COX6C, COX7A2, COX7B, COX7C, COXFA4, CSNK1G3, CSTA, CTR9, CTSE, CWC15, CWF19L2, CYCS, CYP51A1, DBI, DCAF12, DCUN1D4, DDX59, DEK, DLGAP5, DMAC1, DNAJA1, DNAJB9, DNAJC10, DNAJC15, DNAJC8, DPM1, DYNC1I2, DYNLT2B, DZIP3, EED, EEF1B2, EIF3E, EIF3M, EIF4A2, EIF4E, ELF1, ELF4, ENY2, EPHA4, ERGIC1, ERGIC2, ERH, ESD, ESF1, ETFA, EVI2A, FAAP100, FASTKD2, FAXDC2, FBL, FBXO7, FCER1A, FGFBP2, FHL3, FOXJ2, FSAF1, FUT8, FXR1, FYTTD1, GCC2, GCNT4, GHITM, GLRX, GLUL, GMFG, GNAO1, GNAS, GNL3, GPATCH11, GPBP1, GPN1, GPR183, GUCD1, GYPE, GZMA, H4C3, H4C5, HAT1, HAUS1, HBZ, HDLBP, HERC5, HIF1A, HIGD1A, HINT3, HIP1, HK2, HMGB1, HMGB2, HNRNPA1, HNRNPR, HS3ST3A1, HSP90AA1, HSPA9, HSPD1, HSPE1-MOB4, ICOS, IDI1, IER3IP1, IFNGR2, IGBP1, IGF2BP2, IL17RA, IL3RA, INPP5D, INTS13, INTS6L, IRAK1BP1, JARID2, JAZF1, JCHAIN, KCNA2, KIAA0586, KIRREL3, KLRC3, KLRC4-KLRK1, KMT2D, KPNA1, KPNA5, KRTAP27-1, LCN9, LDHB, LGALS9, LILRA6, LIN7C, LINS1, LONRF3, LPAR6, LPP, LSM3, LSM8, LYRM2, MAF1, MAGOH, MALT1, MAP2K3, MAP3K7CL, MATR3, MBIP, METAP1, METTL14, MFHAS1, MICAL2, MICOS10, MID2, MIER3, MIMS2, MITD1, MKRN1, MLXIP, MMP9, MOB4, MPEG1, MRFAP1L1, MRPL32, MRPL36, MRPL42, MRPL50, MRPL51, MRPS21, MRPS22, MRPS23, MRS2, MS4A1, MSMO1, MTF1, MTHFD2, MTMR3, MTREX, MVB12A, MXD4, MYL12B, MYL6, MYSM1, N4BP2L2, NAA15, NACA, NAT1, NBPF9, NDUFA6, NDUFB1, NDUFC2-KCTD14, NDUFS5, NEDD9, NFYB, NIFK, NKAPD1, NMD3, NOC3L, NOSIP, NPEPPS, NPIPB3, NPM1, NPRL3, NR3C2, NSA2, NSF, NSMCE2, NTN4, NUCB1, NUCB2, NUDCD1, OMA1, OR6C1, ORMDL1, OSMR, OSTC, OTUD6B, PARK7, PBDC1, PCGF5, PDCD10, PDE4A, PDZK1IP1, PFDN5, PFDN6, PHAX, PHB1, PHF12, PHF14, PHIP, PHOSPHO1, PIN4, PKP4, PLCB2, PLVAP, POLI, POLR1D, POLR2K, PPA1, PPIA, PPIL1, PPWD1, PRDX1, PRDX6, PRKACB, PRPF39, PRPF40A, PSIP1, PSMA2, PSMA3, PSMA4, PSMA6, PSMA7, PSMC2, PSMC6, PSME3, PSMF1, PTPRJ, PUS7L, RAB43, RABGGTB, RAN, RANBP10, RBM12B, RBMX2, RCN2, RCVRN, RECQL, RHCE, RIOX2, RNASE1, RNASE6, RNF10, RNF182, RNPEP, RPF1, RPF2, RPL10A, RPL11, RPL12, RPL13A, RPL14, RPL15, RPL17, RPL17-C18orf32, RPL21, RPL22, RPL22L1, RPL23, RPL24, RPL26, RPL27, RPL27A, RPL29, RPL3, RPL30, RPL31, RPL32, RPL34, RPL35, RPL35A, RPL36A, RPL36A-HNRNPH2, RPL36AL, RPL37, RPL37A, RPL39, RPL4, RPL41, RPL5, RPL6, RPL7, RPL9, RPP30, RPS10, RPS11, RPS12, RPS13, RPS14, RPS15A, RPS16, RPS17, RPS18, RPS20, RPS21, RPS23, RPS24, RPS25, RPS27, RPS27A, RPS27L, RPS29, RPS3A, RPS4X, RPS5, RPS6, RPS7, RPS8, RPSA, RSF1, RSL24D1, RSRC1, RTCB, RWDD1, S100A8, S100P, SAMD9, SBDS, SC5D, SCP2, SDHAF3, SEC11A, SEL1L3, SF3A1, SF3B1, SF3B6, SFXN5, SH2B3, SHISA4, SIGLEC10, SIGLEC7, SINHCAF, SIPA1L1, SIRAL1, SKIC3, SLC24A4, SLC25A46, SLC35A1, SLC48A1, SLC4A7, SLC6A9, SLTM, SMAP2, SMC3, SMC6, SMG7, SNCA, SNRNP27, SNRPB2, SNRPD3, SNRPE, SNRPN, SNURF, SNX4, SNX6, SOD1, SOX5, SPATA6, SREK1IP1, SRGAP2, SRP14, SRP72, SS18L2, SSB, STRADA, STRADB, SUB1, SVIL, TAF1D, TAF7, TAF9, TANGO2, TAX1BP1, TBC1D15, TBCA, TC2N, TDRD3, TESC, TFAM, TFB2M, TGM2, THOC2, THSD4, TINAG, TMCC1, TMCO1, TMED2, TMEM126B, TMEM258, TMEM38A, TMEM45B, TMEM50B, TMEM63B, TMF1, TMSB10, TMSB4X, TMX1, TOMM7, TOMM70, TOP2B, TP53I11, TPP2, TPR, TPT1, TRA2B, TRAT1, TRDMT1, TRIB2, TRIM27, TRIM59, TRMT5, TRMT6, TSPAN13, TTC1, TTC27, TTC3, TTC33, TUSC1, TVP23B, TXN, TXNDC9, TYW3, U2SURP, UBE2M, UBE2V2, UBXN4, UCHL3, UFL1, UFM1, UQCR10, UQCRB, UQCRQ, URI1, USP15, USP16, USP47, USP53, USPL1, UTP15, UTP25, VDR, VPREB3, VPS29, VPS39, VPS50, VRK2, WASF2, WDR19, WDR44, WDR76, WDR89, XK, XPO1, YEATS4, YPEL5, ZBTB26, ZBTB35, ZBTB41, ZC3H15, ZCCHC10, ZCCHC7, ZCRB1, ZDHHC7, ZEB1, ZFAND1, ZFAND6, ZNF107, ZNF253, ZNF267, ZNF28, ZNF322, ZNF354B, ZNF484, ZNF510, ZNF555, ZNF611, ZNF623, ZNF644, ZNF708, ZNF83, ZNF845, ZNF91, ZNG1E, ZNG1F

Column: 41598_2025_34370_MOESM6_ESM.xlsx-LTBIvsEC_2xfilter-Unnamed_5
Genes (170): ACSS2, ADGRE2, AFF3, AGO4, AHCTF1, ALOX5, ALOX5AP, APOBEC3A, ARGLU1, ARID5A, ARL15, ARL6IP5, ATAD2B, ATP5MG, BACH1, BLVRB, C3orf38, CASS4, CAT, CD180, CD27, CD36, CDC42SE2, CFP, CHI3L1, CHMP2A, CIRBP, CLEC4E, CLEC7A, CLIC1, CLK4, CORO1A, CORO1C, CSF2RB, CSNK1G2, CTSD, CYP4F3, CYSLTR1, DCUN1D1, DDX56, DHRS12, DNTTIP1, DOK3, DR1, DSC2, EGLN1, EIF3H, EMB, ESCO1, FAM174A, FAM91A1, FBXO8, FGL2, GAPT, GLIPR1, GPR183, GPX4, GRK6, GYPA, H2AC6, HCAR2, HIGD1A, HLA-A, HLA-DQA1, HLA-DRB1, HLA-DRB5, ICAM3, IGSF6, IL16, IL18RAP, ITGAX, JCHAIN, JPT1, KIAA0825, MAL, MALT1, MANEA, MARCHF1, MAST3, MBIP, MBP, MCUB, MIS18BP1, MME, MNDA, MS4A7, NCF2, NUS1, OGFRL1, OGT, OR51F2, OSBPL8, OSTM1, PANK2, PDK2, PECAM1, PHF2, PHTF2, PI3, PIK3C3, PNISR, PNRC1, POLR2E, PSMD8, PTPN2, QPCT, RAB43, RASA1, RASSF2, RBM47, RCAN3, RCBTB2, RESF1, RFLNB, RGL2, RGS18, RGS2, RICTOR, RNASET2, RPGR, RPL19, RPS15, RTN3, RUBCNL, RYBP, SESN3, SF3B1, SH2D3C, SIRPB2, SLC11A1, SLC2A14, SLC2A3, SOD2, SRGN, SS18, STEAP4, STK4, STXBP3, SULF2, SYNE2, TACC3, TALDO1, TC2N, TIA1, TLR1, TLR10, TLR8, TMEM183A, TMEM71, TNFSF8, TNPO3, TRAT1, TREM1, TREML2, TRIM59, TSG101, UBE2W, UBN1, UNC93B1, VTA1, WAS, WSB1, YEATS2, ZBED11, ZEB1, ZFC3H1, ZNF654, ZNF672, ZNF746, ZNF780A

Column: 41598_2025_34370_MOESM7_ESM.xlsx-input-SignalSample-gedit-S_Table_6
Genes (822): ABCA5, ACADM, ACOT13, ACTR6, ADA2, ADAM28, ADAMTSL4, ADAR, ADD1, ADGRE5, ADH5, ADPRM, AFG2A, AGTRAP, AIF1, AK6, AKAP7, ALDOA, AMPD2, AMZ2, ANAPC13, ANAPC16, ANKRD36, ANKRD36B, ANKRD36C, ANKRD46, ANXA1, AP3B1, APBB1IP, APLF, ARGLU1, ARHGAP12, ARHGAP15, ARHGAP25, ARHGAP5, ARHGEF40, ARL1, ARL6IP5, ARMC8, ARPC3, ARRB1, ASCC2, ASCC3, ASCL3, ASF1A, ATAD2B, ATE1, ATG3, ATG9A, ATM, ATP11C, ATP5F1C, ATP5MF, ATP5MG, ATP5MK, ATP5PB, ATP5PD, ATP5PF, ATP5PO, ATP6V0C, ATP6V0E1, ATP6V1C1, ATP6V1G1, ATRX, B3GALT2, BAG6, BANK1, BATF, BAZ2A, BCAP29, BCL2A1, BCL2L1, BIRC3, BLOC1S1, BMPR1A, BOLA3, BRD4, BSG, BTF3, BTNL8, C11orf58, C1orf21, CABP5, CACYBP, CALM2, CAMK2G, CAMP, CAPZB, CARD16, CARNMT1, CASC3, CASD1, CASP8AP2, CBX3, CCDC186, CCDC66, CCDC7, CCDC82, CCDC90B, CCDC91, CCNI, CCT5, CCT6A, CD200R1, CD226, CD28, CD48, CD52, CD68, CD72, CD96, CDC34, CDC40, CDC5L, CDIPT, CEACAM8, CENPK, CEP290, CEP57, CEPT1, CETN2, CFAP97, CFL2, CHD9, CHORDC1, CHP1, CHST11, CHST15, CKS2, CLC, CLDND1, CLEC2B, CLEC2D, CNBP, CNIH4, CNTRL, COBLL1, COL19A1, COMMD6, COPS2, COPS8, COTL1, COX6A1, COX6C, COX7A2, COX7B, COX7C, COXFA4, CRBN, CREBZF, CRISPLD2, CSNK1D, CSNK1G3, CST3, CSTA, CTAGE8, CTDSP2, CTR9, CTSB, CUTC, CWC15, CWC22, CWF19L2, CXCL16, CXCR5, CYB5B, CYCS, CYP51A1, CYTH4, DAAM1, DBI, DCAF12, DCLRE1A, DCTN6, DDX50, DEK, DHX36, DMAC1, DMTN, DNAJA1, DNAJB11, DNAJB9, DNAJC10, DNAJC15, DNAJC8, DNTTIP1, DOK3, DPM1, DUT, DYNC1I2, DZIP3, EBAG9, EEF1A1, EEF1B2, EID1, EIF3E, EIF3H, EIF3M, EIF4A2, EIF4B, ELMOD2, ENY2, ERGIC1, ERGIC2, ERH, ESCO1, ESD, ESF1, ETFA, EVI2A, EZH2, FAAP100, FARS2, FAXDC2, FBL, FBXO7, FCER2, FGFBP2, FGFR1OP2, FHL3, FKBP8, FLOT2, FLT3LG, FMNL1, FOXJ2, FOXO3, FPGT, FRA10AC1, FUT8, FXR1, G6PD, GCNT4, GEN1, GFI1B, GHITM, GIMAP7, GLRX, GLRX2, GLRX3, GLS, GLUL, GMFG, GNAI2, GNAS, GNB5, GNL2, GNL3, GNS, GPATCH11, GPBP1, GPN1, GPR141, GPR18, GPR183, GRINA, GRK6, GTF2B, GTF3A, GUCD1, GZMA, GZMH, H1-0, H4C3, H4C5, HAT1, HBZ, HCK, HDLBP, HELZ, HGSNAT, HIGD1A, HINT1, HINT3, HIP1, HLA-DQB1, HMGB1, HMGB2, HNRNPA1, HNRNPC, HNRNPDL, HNRNPR, HOOK3, HS3ST3A1, HSD17B11, HSF2, HSP90AA1, HSPA9, HSPD1, HSPE1, HSPE1-MOB4, IARS2, ICOS, IER3IP1, IGF2BP2, IL17RA, IL6ST, IL7R, INPP5D, INTS12, INTS13, INTS6L, IQSEC1, ITGA2B, ITGB1, ITPK1, JARID2, JAZF1, JCHAIN, KCNA2, KCTD14, KIAA0586, KIF13A, KLF12, KLF8, KLRB1, KLRC3, KLRC4, KLRD1, KPNA1, KPNA5, LARP1, LDHB, LGALS9, LGALS9C, LILRA1, LILRA6, LIMA1, LIN7C, LINS1, LIPT1, LMAN1, LPAR6, LRIF1, LRP10, LSM3, LSM8, LTF, LTN1, LTV1, LYRM2, MAF1, MAGOH, MALT1, MAP2K3, MAPT, MARCHF1, MARCHF8, MARK2, MATR3, MBIP, MCOLN1, MCUB, METTL14, METTL23, MFN2, MGAT4A, MICAL2, MICOS10, MICU1, MIER3, MINPP1, MITD1, MKKS, MKRN1, MLLT3, MMADHC, MMP8, MMP9, MOB4, MOCS2, MORF4L2, MPEG1, MRFAP1L1, MRPL3, MRPL32, MRPL36, MRPL42, MRPL47, MRPL48, MRPL50, MRPL51, MRPS21, MRPS22, MRPS23, MRS2, MRTFA, MSANTD4, MSMO1, MTERF1, MTMR3, MTREX, MYD88, MYH9, MYL12B, MYNN, MYO1F, MYO6, MYSM1, N4BP2L2, NACA, NADK, NAP1L1, NAP1L4, NAPA, NAT1, NBPF9, NCF1, NDEL1, NDUFA1, NDUFA5, NDUFB1, NDUFS5, NEDD9, NFAM1, NFE2, NGLY1, NIFK, NKAPD1, NMD3, NMRK1, NOP10, NOP58, NOSIP, NPIPB3, NPIPB4, NPL, NPM1, NR2C1, NR3C2, NSA2, NSF, NSMCE2, NUCB1, NUCB2, NUDCD1, OLA1, OR2AK2, OR6C1, ORMDL1, OSBPL3, OSTC, OTUD6B, PAK1, PARK7, PAXBP1, PBDC1, PCGF5, PCNA, PDCD10, PDZK1IP1, PEX11B, PFDN5, PFKFB4, PHAX, PHB1, PHF10, PHF12, PHF14, PHF3, PHIP, PHOSPHO1, PIERCE2, PIGK, PIK3C2A, PISD, PLAUR, PLCB2, PLEKHA1, PLEKHO2, PLPPR2, PLVAP, PNPLA2, PNRC2, POLI, POLK, POLR1D, POLR2K, PPA1, PPIA, PPIAL4F, PPIL1, PPIL3, PPWD1, PRDX6, PRKACB, PRP4K, PRPF39, PRPF40A, PRPS1, PSIP1, PSMA2, PSMA4, PSMA6, PSMA7, PSMB1, PSMC2, PSMC6, PSME3, PSMF1, PSMG4, PTBP2, PTPRJ, PTTG1IP, PUS7L, R3HDM4, RAB30, RAB43, RABGGTB, RAD17, RAD50, RAD51B, RAN, RANBP10, RASGRP4, RBM38, RBM41, RBMX2, RCAN3, RCN2, RECQL, REEP3, RFC1, RFLNB, RNASE6, RNASEH2B, RNF10, RNF144B, RNF212, RNF4, RNPEP, ROCK1, RPAP3, RPF1, RPL10A, RPL11, RPL12, RPL13A, RPL14, RPL15, RPL17, RPL17-C18orf32, RPL18A, RPL21, RPL22, RPL23, RPL24, RPL26, RPL27, RPL27A, RPL29, RPL3, RPL30, RPL31, RPL32, RPL34, RPL35, RPL35A, RPL36A, RPL36A-HNRNPH2, RPL36AL, RPL37, RPL37A, RPL39, RPL4, RPL41, RPL5, RPL6, RPL7, RPL7A, RPL8, RPL9, RPP30, RPS10, RPS10-NUDT3, RPS12, RPS13, RPS14, RPS15A, RPS16, RPS17, RPS18, RPS19, RPS20, RPS21, RPS23, RPS24, RPS25, RPS27, RPS27A, RPS27L, RPS29, RPS3, RPS3A, RPS4X, RPS5, RPS6, RPS6KA1, RPS7, RPS8, RPSA, RSF1, RSL24D1, RSRC1, RTRAF, RWDD1, S100A8, SAMD9, SAMD9L, SAMSN1, SASS6, SBDS, SBF2, SC5D, SCML1, SCOC, SCP2, SDAD1, SDHAF3, SEC11A, SEL1L3, SEPTIN7, SESN1, SESN3, SF3B1, SF3B6, SFXN5, SH2B3, SH3BP1, SHISA4, SIAH2, SIGLEC10, SIGLEC14, SIGLEC7, SIGLEC9, SIRAL1, SIRPD, SKA3, SKIC3, SLC22A15, SLC24A4, SLC25A39, SLC25A46, SLC26A8, SLC30A9, SLC35A1, SLC35D1, SLC38A1, SLC38A5, SLC39A10, SLC44A2, SLC48A1, SLC4A7, SLC6A8, SLC6A9, SLC9A8, SMAP2, SMARCA5, SMARCE1, SMC3, SMC6, SMIM20, SNCA, SNRNP27, SNRPB2, SNRPD3, SNRPE, SNRPG, SNRPN, SNX14, SNX5, SOD1, SPATA6, SREK1IP1, SRGN, SRP14, SRP72, SRSF10, SRSF3, SRSF5, SS18L2, SSB, SSH2, STAT5B, STK40, STRADA, STRADB, STXBP3, SUB1, SULF2, SUMO2, SUMO4, SUPT3H, SUZ12, SYT2, TAF7, TARS3, TASOR, TAX1BP1, TBCA, TBCK, TBL1X, TC2N, TCF4, TDRD3, TFAM, TFG, TGM2, THEMIS, THOC2, TIA1, TIMM23, TIMP1, TIMP2, TKT, TMCC1, TMCO1, TMED2, TMEM14C, TMEM252, TMEM258, TMEM63B, TMOD1, TMSB10, TMSB4X, TMX1, TNFAIP2, TNFAIP8, TNFRSF1B, TOMM7, TOP2B, TPCN2, TPP2, TPT1, TRAT1, TRIB2, TRIM37, TRIM59, TRIM8, TRIOBP, TRMT1L, TRMT6, TRPM7, TSLIG2, TTC1, TTC3, TVP23B, TXN, TXNDC9, TYW3, U2SURP, UBE2H, UBE2M, UBE2V2, UBR1, UBXN4, UCHL3, UFL1, UMPS, UQCRB, URI1, USP15, USP16, USP47, USPL1, UXT, VASP, VBP1, VDAC3, VDR, VPREB3, VPS29, VPS36, VPS39, VPS50, VRK2, WASF2, WBP2, WDPCP, WDR89, WDTC1, WRN, WRNIP1, WWP2, XRCC5, YEATS4, YIPF3, YPEL3, YPEL5, ZBTB26, ZBTB35, ZBTB41, ZCCHC10, ZCCHC7, ZDHHC18, ZDHHC21, ZDHHC7, ZER1, ZFAND1, ZFAND6, ZFP36, ZFP36L2, ZMAT1, ZNF101, ZNF107, ZNF121, ZNF253, ZNF28, ZNF322, ZNF354B, ZNF354C, ZNF431, ZNF484, ZNF567, ZNF611, ZNF644, ZNF654, ZNF708, ZNF718, ZNF845, ZNF91, ZNF92, ZNG1F

Column: 41598_2025_34370_MOESM8_ESM.xlsx-ImmunoStates_SigGenes-S_Table_7_Output_signals_of_ImmunoStates_analysis_on_DM-LTBI_cohort
Genes (20): ABCA5, ADA2, CRISPLD2, CSTA, CYCS, FARS2, GLRX2, HCK, ICOS, IL6ST, KLRC3, KLRD1, LIMA1, MMP8, MMP9, MRPL3, PPA1, RPL7, SLC38A1, TRAT1

Column: 41598_2025_34370_MOESM9_ESM.xlsx-LM22_SIFNIFICANTgenes-Unnamed_0
Genes (40): ADAM28, AIF1, ARRB1, BANK1, BCL2A1, BIRC3, BTNL8, CAMP, CD28, CD68, CD72, CD96, CEACAM8, CHST15, CLC, CLEC2D, CXCR5, FCER2, FLT3LG, GPR18, GPR183, GZMA, GZMH, HCK, ICOS, IL7R, KLRB1, KLRC3, KLRC4, KLRD1, MMP9, NFE2, NPL, RCAN3, RNASE6, SAMSN1, TRAT1, TRIB2, VPREB3, ZFP36L2

Column: 41598_2025_34370_MOESM10_ESM.xlsx-S_tab_4-S_Table_4_List_of_DEGs_common_between_this_study_and_published_work; 41598_2025_34370_MOESM10_ESM.xlsx-S_tab_4-Unnamed_3; 41598_2025_34370_MOESM11_ESM.xlsx-ST4-S_Table_10_List_of_DEGs_common_between_this_study_and_published_work; 41598_2025_34370_MOESM11_ESM.xlsx-ST4-Unnamed_3
Genes (89): ATP5MG, BLOC1S1, BTF3, CCNB1IP1, CD52, COMMD6, COX6A1, COX7A2, COX7C, COXFA4, CSTA, CWC15, DBI, DDX56, ERH, FBL, LSM3, MRPL36, MRPL51, MRPS21, MRPS23, MYL12B, MYL6, NACA, NDUFS5, NSA2, PARK7, PBDC1, PFDN5, PFDN6, PPA1, PPIA, PRDX1, PRDX6, PSMC2, RAN, RPL10A, RPL11, RPL12, RPL13A, RPL14, RPL15, RPL21, RPL24, RPL26, RPL27, RPL27A, RPL29, RPL3, RPL30, RPL32, RPL34, RPL35, RPL35A, RPL36AL, RPL37, RPL37A, RPL39, RPL41, RPL5, RPL6, RPS10, RPS11, RPS12, RPS13, RPS14, RPS15A, RPS16, RPS18, RPS20, RPS21, RPS25, RPS27, RPS27A, RPS29, RPS5, RPS6, RPS8, RPSA, SNRPD3, SOD1, SRP14, SS18L2, TESC, TMEM258, TMSB10, TOMM7, UQCR10, UQCRQ

Column: 41598_2025_34370_MOESM10_ESM.xlsx-S_tab_4-Unnamed_5; 41598_2025_34370_MOESM10_ESM.xlsx-S_tab_4-Unnamed_6; 41598_2025_34370_MOESM11_ESM.xlsx-ST4-Unnamed_5; 41598_2025_34370_MOESM11_ESM.xlsx-ST4-Unnamed_6
Genes (52): ABCA1, ABCG1, ABHD2, ACTN1, AGO4, ASAP1, ATP2B4, BICD2, CACUL1, CCNG2, CD93, CEMIP2, CHST11, CHST15, ETS2, GABARAPL1, GLUL, HK2, IGF2R, IQGAP1, IRF2BPL, IRS2, JAK1, JARID2, LAMP2, LBR, MBP, MCL1, MTMR3, MYH9, NEDD9, NPEPPS, PAK2, PELI1, PRKAR1A, PRKDC, PTEN, PTPRJ, RAB11FIP1, SEL1L, SLC15A4, SLC2A3, SORL1, SPEN, SVIL, TACC1, TMCC1, TMX4, TPR, TSC22D3, VPS8, ZZEF1
